Paper: PMC10512524
Source: Rummagene, which extracts columns of genes from supplementary tables. Genes are given as human symbols even where the study used another organism, and not in the table's order.

Column: 40246_2023_534_MOESM1_ESM.docx-0-Symbols
Caption: The microarray dataset GSE**1**  Additional file 1. Details of 185 DEGs
Genes (170): CXCR4, CACNA1H, FBN1, ACADS, CCL18, NEDD9, XPNPEP2, CD69, NPAS2, SPRY1, C3AR1, SYT7, ITK, UPP2, HEPACAM, TIMP1, FADS2, FMN1, PKLR, PER3, ETNPPL, GFRA1, ENTPD1, TBX15, FAR2, BBOX1, SERPINE1, ISM1, ACOT2, CD52, SLC22A7, IL7R, CYP2D7, EVI2B, ERV3-1, IRAK3, MID1, APOLD1, AVPR1A, GREM1, TRIB1, GPD1, CNDP1, SLC22A15, PLXDC2, IGF1, SRGN, RAB31, SNAI2, EFEMP1, MME, FNIP2, CD53, RDH16, NREP, TNFSF8, LEF1, SPP1, LOX, PLXNC1, ANXA2, LSS, CD44, MVK, ANKRD1, SRPX2, SLAMF8, LXN, MYOM1, NEDD4L, DGKH, TYROBP, GBP7, PLA2G7, MOXD1, FANCC, GSTA3, IGFALS, MAP2K6, KCNJ16, IL33R, BICC1, NRG1, STARD4, CXCL8, ANXA1, MMP7, CD84, TSC22D3, VCAN, CYP4A22, UGT2B7, GPRIN3, RBPMS, RPGR, SLC25A33, KHK, SCN7A, PER2, GLYCTK, CLRN3, CYP4F22, PAPPA2, CAP2, SLAMF6, BCHE, DTNA, SORT1, GNAO1, PLTP, EBP, TTPAL, RGS2, CDHR2, PSAT1, GLIPR1, NOL4, DGAT2, THRSP, CBLB, OSBPL6, PLP2, HEY2, MEP1B, SLA, ATP11C, LOXL4, SLC1A3, EVA1C, PRDM1, CYTIP, LURAP1L, FREM2, MGP, FLVCR2, THY1, ADAM28, NYNRIN, LAPTM5, RNASE6, CCL20, CHST9, PPP1R1A, MYOF, FASN, PNP, KLF7, SLC5A12, CCL21, BMAL1, CES5A, PIK3IP1, RGS1, UBD, ALOX5AP, NCAM2, CPA3, PDE11A, ZBTB16, NECAB2, ABCA9, AKR1D1, FDPS, GPR34, SLCO2A1, IL32, STMN2, CYP7A1, GPNMB, DEPDC7
